Source: Rummagene, which extracts columns of genes from supplementary tables. Genes are given as human symbols even where the study used another organism, and not in the table's order.

Genes (8): CD6, C6, C3, C5, C7, C4A, CD2, CD1A
Column: fneur-07-00142.nxml--Neurological_level_of_injury
Caption: The 3**1**  Demographic characteristics of the 31 spinal cord injured subjects included in the studyC3C4C5C6C7T5T6T8T10T11T12L2

Paper: PMC5005421
